Gene lists read by software from the paper's tables and supplementary files (Rummagene). Names were converted to human gene symbols, whatever the organism studied; row order is not kept.

Genes (101): ACACA, ACER1, ACSL4, ACSL5, ADH1B, AKR1B10, ALAS1, ALDH3B2, ALDOA, ALOX15, ALOX5, AMDHD1, AMT, ANPEP, ASPA, CA2, CA3, CD38, CDO1, CHKA, CYP1B1, DCT, DGKE, ENPP2, EPHX1, EPHX2, FMO5, G6PD, GAD1, GAL3ST1, GALT, GCLM, GFUS, GGCT, GGT5, GLS2, GMDS, GNPNAT1, GOT1, GPI, GPX2, GSTM2, GSTM5, GSTT2, HK2, HK3, HNMT, IDH2, IDO1, IL4I1, KYNU, LCAT, LDHA, LDHD, LIPG, LPCAT1, LPCAT2, MAT1A, ME3, MGST1, MGST2, MIF, MIOX, MTHFD2, NME1, NME3, NPL, NT5E, NUDT2, PAPSS2, PCCA, PCCB, PDE9A, PFKFB2, PFKFB4, PFKP, PGD, PHGDH, PLA2G6, PLA2G7, PLCD1, PMM1, PNP, PNPLA3, PSAT1, PYGB, PYGL, RDH10, RRM2, SGPP2, SMS, SRM, TDO2, TK1, TXNRD1, TYMP, TYMS, TYRP1, UGT2B28, UPP1, WARS1
Column: Table_2.xlsx-TableS2-GEO-gene
Caption: Click here for additional data file

Genes (268): AACS, ACACB, ACP2, ACP3, ACSM5, ACSS3, ACY1, ACY3, ADCY2, ADCY3, ADCY4, ADCY5, ADCY8, ADCY9, ADH1A, ADH1B, ADK, AGMAT, AGPAT2, AGXT, AKR1B10, AKR1C4, ALAS1, ALDH18A1, ALDH1A1, ALDH1A2, ALDH1A3, ALDH1B1, ALDH3A1, ALDH3B2, ALDOA, ALOX15, ANPEP, AOC3, AOX1, ASAH2, ASNS, ASPA, B4GALT1, B4GALT6, BDH1, BST1, CA2, CA3, CA4, CA6, CA8, CA9, CD38, CDO1, CEL, CES1, CHIT1, CHKA, CHPT1, CHST13, CKM, CKMT1A, CKMT1B, CNDP1, CP, CPT1B, CYP1A1, CYP1B1, CYP26A1, CYP2B6, CYP2C18, CYP2C9, CYP2D6, CYP2F1, CYP2J2, CYP2U1, CYP4F3, DDC, DEGS2, DGAT1, DGAT2, DGKB, DGKG, DHDH, DMGDH, DNMT1, DNMT3A, DNMT3B, DPYD, DTYMK, ECHS1, ENPP1, ENPP2, ENPP6, ENTPD1, ENTPD2, ENTPD3, ENTPD6, ENTPD8, EPHX2, FADS2, FBP1, FBP2, FLAD1, FMO1, FMO2, FTH1, G6PD, GAD1, GAL3ST1, GALE, GBA1, GCAT, GCLC, GDA, GFPT2, GFUS, GGCT, GGT1, GGT5, GGT6, GLB1, GLDC, GLYCTK, GMDS, GMPPB, GNPNAT1, GOT1, GPD1, GPI, GPT, GPT2, GPX1, GPX2, GPX4, GSR, GSTA3, GSTM5, GSTP1, GUCY1A2, HAAO, HAGHL, HGD, HK2, HK3, HMBS, HMGCS2, HNMT, HPD, HPGDS, IDH1, IDH2, IDO1, IL4I1, IMPA2, IMPDH1, INMT, INPP5A, INPP5J, ITPKB, KHK, KYNU, LDHA, LIPG, LPCAT1, LPCAT3, LTC4S, LYPLA2, MAOA, MAOB, MAT1A, MBOAT7, MGST1, MIF, MIOX, MTHFD2, NADSYN1, NANS, NAT2, NEU1, NME1, NME1-NME2, NME3, NMNAT3, NPL, NPR1, NPR2, NT5C1A, NT5C1B, NUDT5, OGDHL, OPLAH, OTC, PAFAH1B3, PCK2, PDE10A, PDE1A, PDE1B, PDE1C, PDE2A, PDE4D, PDE5A, PDE7A, PDE7B, PDE8B, PFKFB1, PFKFB2, PFKFB4, PFKL, PFKM, PGD, PGP, PHGDH, PIPOX, PKLR, PLA2G10, PLA2G2A, PLA2G2D, PLA2G2F, PLA2G3, PLA2G5, PMM2, PNP, PNPLA3, POLA2, POLD1, POLE, POLE2, POLR2H, POLR2I, POLR2L, POLR3K, PRODH, PSAT1, PTGDS, PTGES2, PTGIS, PYCR1, PYGM, RDH10, RDH12, RENBP, RPE65, RRM2, SAT1, SDS, SEPHS2, SGMS2, SGPL1, SGPP2, SHMT2, SMPD2, SMPD3, SORD, SULT1A2, SULT1A3, SULT2B1, TDO2, TK1, TPI1, TPO, TREH, TYMP, TYMS, TYRP1, UCK2, UGT1A6, UGT2B10, UGT2B15, UGT8, UPP1, XDH
Column: Table_1.xlsx-TableS1-TCGA_DEGs-gene
Caption: datasets ( Figures 1A, B ). Of these 268 DEGs in TCGA dataset ( **Table S1**)  Click here for additional data file

Genes (61): AACS, ADH1B, AKR1B10, ALAS1, ALDH3B2, ALDOA, ALOX15, ANPEP, ASPA, CA2, CA3, CD38, CDO1, CHKA, CYP1B1, ENPP2, EPHX2, G6PD, GAD1, GAL3ST1, GFUS, GGCT, GGT5, GMDS, GNPNAT1, GOT1, GPI, GPX2, GSTM5, HK2, HK3, HNMT, IDH2, IDO1, IL4I1, KYNU, LDHA, LIPG, LPCAT1, MAT1A, MGST1, MIF, MTHFD2, NME1, NPL, PFKFB2, PFKFB4, PGD, PHGDH, PNP, PNPLA3, PSAT1, RDH10, RRM2, SGPP2, TDO2, TK1, TYMP, TYMS, TYRP1, UPP1
Column: Table_3.xlsx-venn_result21598-Names
Caption: Click here for additional data file

Genes (6): CA3, CD38, GPI, HNMT, PHGDH, PSAT1
Column: fonc-11-630905.nxml--Metabolism-related_gene
Caption: coefficients including CA3, HNMT, PHGDH, CD38, PSAT1, and GPI ( Figures 2C, D and **Table 2**)  Hub genes and correlated coefficient valueCA3HNMTPHGDHCD38PSAT1GPIRisk scoreHigh: ≥9.28

Paper: PMC7982602
